Paper: PMC11319965
Source: Rummagene, which extracts columns of genes from supplementary tables. Genes are given as human symbols even where the study used another organism, and not in the table's order.

Column: tcr-13-07-3652-supplementary.pdf-1-0; tcr-13-07-3652-supplementary.pdf-1-Unnamed_2
Genes (20): CDH1 DMD FAT3 FLG GATA3 HMCN1 KMT2C MAP3K1 MUC16 MUC17 NCOR1 PIK3CA PTEN RYR2 SPTA1 SYNE1 TP53 TTN USH2A ZFHX4
